Paper: PMC10643363 (part 3 of 13)
Source: Rummagene, which extracts columns of genes from supplementary tables. Genes are given as human symbols even where the study used another organism, and not in the table's order.

Column: 41467_2023_43123_MOESM6_ESM.xlsx-Fig_3-Unnamed_14
Caption: Source Data
Genes (2060): A1BG, AAMP, AARS1, AASDHPPT, ABCA10, ABCA7, ABHD17A, ABHD8, ABRACL, ACAA1, ACAP3, ACIN1, ACOT11, ACOT7, ACSL3, ACTA2, ACTB, ACTG1, ACTL6B, ACTN2, ACTN4, ACTR2, ACYP1, ADAMTS10, ADAMTS2, ADAMTSL3, ADARB1, ADARB2, ADCK5, ADGRB3, ADGRG1, ADGRL3, ADISSP, ADO, ADRM1, AFAP1, AFG3L2, AGAP3, AGBL4, AGBL5, AGL, AHCY, AHDC1, AHI1, AHNAK, AHSA1, AIMP2, AIP, AK1, AKAP19, AKAP5, AKAP8L, AKIP1, AKIRIN2, AKR1A1, AKR1B1, AKTIP, ALDH2, ALDOA, ALKBH7, AMBRA1, AMD1, ANAPC11, ANAPC15, ANGPTL1, ANKRD34A, ANKRD37, ANKRD65, ANKUB1, AP1S1, AP2S1, AP3M2, AP3S1, AP4M1, APEX1, APLP1, APLP2, APOBEC4, APOC1, APOD, APOE, APOLD1, APOO, APP, ARAP1, ARF1, ARF4, ARF5, ARFGAP1, ARHGAP24, ARHGAP5, ARHGDIA, ARHGDIG, ARL1, ARL14EP, ARL2BP, ARL3, ARL4A, ARL4D, ARL5A, ARL6IP5, ARL8B, ARPC1A, ARPC2, ARPC3, ARPC5, ARPC5L, ARPP21, ARSI, ARV1, ASAH1, ASCC2, ASIC2, ASMTL, ASTN2, ATF4, ATF6B, ATG14, ATOX1, ATP1A1, ATP1A3, ATP1B1, ATP1B3, ATP2A2, ATP5F1A, ATP5F1B, ATP5F1C, ATP5F1D, ATP5F1E, ATP5IF1, ATP5MC1, ATP5MC2, ATP5MC3, ATP5ME, ATP5MG, ATP5MJ, ATP5MK, ATP5PB, ATP5PD, ATP5PF, ATP6AP1, ATP6AP2, ATP6V0B, ATP6V0D1, ATP6V0E2, ATP6V1B2, ATP6V1C1, ATP6V1D, ATP6V1E1, ATP6V1F, ATP6V1G1, ATRNL1, AUP1, AURKAIP1, AVPI1, AZIN1, B2M, B3GALT2, B3GNT2, B4GALNT1, B4GAT1, BAALC, BAG1, BAG2, BAIAP2L1, BANF1, BAP1, BAX, BAZ2A, BBC3, BBIP1, BBLN, BCAN, BCAP29, BCAP31, BCAR1, BCAS2, BCKDK, BCL2L14, BCO1, BEX1, BEX2, BEX3, BEX4, BEX5, BIN1, BLOC1S2, BLOC1S4, BLVRA, BLVRB, BMERB1, BMX, BNIP3, BOLA1, BOLA3, BOP1, BRD1, BRK1, BSDC1, BTBD2, BTF3, BUB3, BUD31, BYSL, C11orf68, C12orf57, C12orf76, C14orf119, C15orf61, C19orf53, C1QBP, C1QC, C1QTNF4, C1orf122, C1orf50, C1orf52, C1orf54, C2orf69, C2orf80, C6orf136, C9orf78, CA2, CA4, CABLES1, CABP1, CACNA1A, CACNA1D, CACNB3, CACNB4, CACYBP, CADM2, CADPS2, CALB1, CALM1, CALM2, CALM3, CALN1, CALY, CAMK2B, CAMLG, CAND1, CAP2, CAPRIN2, CARM1, CARNS1, CASKIN1, CASQ1, CASTOR2, CATSPER2, CAV2, CAV3, CBR1, CBX3, CCDC107, CCDC12, CCDC167, CCDC24, CCDC43, CCDC47, CCDC85B, CCK, CCNDBP1, CCNH, CCNI, CCNYL1, CCP110, CCS, CCSAP, CCT2, CCT3, CCT4, CCT5, CCT6A, CCT7, CCT8, CD163L1, CD59, CD63, CD81, CD82, CD83, CDC34, CDC37, CDC42, CDC50A, CDIPT, CDK2AP2, CDK5, CDV3, CEBPB, CELSR3, CEMIP2, CEND1, CEP15, CEP19, CERCAM, CERS5, CES4A, CETN2, CFAP20, CFAP36, CFAP68, CFAP96, CFL1, CGGBP1, CHAC2, CHCHD1, CHCHD10, CHCHD2, CHCHD5, CHCHD7, CHD5, CHGA, CHGB, CHL1, CHMP2A, CHMP3, CHMP4B, CHMP5, CHN1, CHORDC1, CHST1, CHST2, CHSY3, CIAO1, CIAO2B, CIB1, CIBAR1, CIRBP, CISD1, CISD2, CKB, CKMT1A, CLCN3, CLCN4, CLCN7, CLDN11, CLDN12, CLDND1, CLIP2, CLPP, CLPTM1, CLTA, CLTB, CLTC, CLU, CLUH, CLXN, CLYBL, CMAS, CMC2, CMTM5, CNDP2, CNIH2, CNKSR3, CNRIP1, CNTN5, CNTNAP2, CNTNAP5, COA3, COA7, COL27A1, COL9A3, COMMD2, COMMD6, COPE, COPRS, COPS6, COPS7A, COPS8, COPS9, COQ7, CORO1C, COX17, COX20, COX4I1, COX5A, COX5B, COX6B1, COX6C, COX7A2, COX7B, COX7C, COXFA4, CPB2, CPE, CPEB1, CPEB2, CPLX1, CRABP1, CRBN, CREBL2, CRLF3, CRNKL1, CRTC1, CRYAB, CRYM, CSF1, CSMD1, CSMD3, CSNK1G2, CSRP1, CST3, CSTB, CTIF, CTNNA1, CTTNBP2NL, CUEDC2, CUL4B, CUTA, CUX1, CWC15, CXCL14, CXCR4, CXXC5, CYB5R1, CYC1, CYCS, CYP39A1, CYSTM1, CYTH2, DAB2IP, DAD1, DBI, DCHS2, DCLK1, DCTN2, DCTN3, DCTN5, DCXR, DDA1, DDIT3, DDIT4, DDN, DDR2, DDRGK1, DDT, DDX1, DDX17, DDX24, DDX5, DDX50, DDX54, DEDD2, DEK, DERL2, DEXI, DGUOK, DHDDS, DHFR, DHPS, DHRS7, DHX33, DIO2, DIRAS1, DIRAS2, DLG2, DLGAP1, DMAC2L, DNAJA1, DNAJB1, DNAJB11, DNAJB6, DNAJB9, DNAJC12, DNAJC2, DNAJC3, DNAJC30, DNAJC8, DNM1L, DNPH1, DOCK4, DPAGT1, DPCD, DPF3, DPM2, DPM3, DPP10, DPP7, DPY30, DPYD, DPYSL2, DRAM1, DRAP1, DRC2, DRD5, DSCAM, DSTN, DTX3, DUS3L, DUSP1, DUSP10, DUSP14, DUSP2, DUSP26, DUSP28, DUSP3, DUSP6, DYNC1H1, DYNC1LI2, DYNLL1, DYNLRB1, DYNLT1, DYNLT3, EAF2, EAPP, EBNA1BP2, EBP, ECH1, EDF1, EEF1A1, EEF1A2, EEF1B2, EEF2, EFCAB3, EFNB2, EFR3A, EID1, EIF1, EIF1AX, EIF1B, EIF2AK2, EIF2S2, EIF3F, EIF3H, EIF3I, EIF3K, EIF3L, EIF4A2, EIF4A3, EIF4B, EIF4G2, EIF4H, EIF5, ELAVL3, ELK1, ELOB, ELOC, ELOF1, ELOVL4, EMC2, EMC3, EMC4, EMC6, EMC7, EMSY, ENC1, ENDOG, ENO1, ENO2, ENOPH1, ENY2, EPHX2, EPN1, ERG28, ERH, ERP29, ESD, ETF1, ETFB, ETV5, EVA1C, EXOC1, EXOG, EXOSC4, F12, FAAH2, FABP3, FABP5, FABP7, FAHD1, FAM107A, FAM120AOS, FAM131B, FAM151A, FAM162A, FAM174A, FAM174C, FAM204A, FAM229B, FAM32A, FARSA, FARSB, FASTK, FAT3, FAU, FBF1, FBRS, FBRSL1, FBXL15, FBXL17, FBXO2, FBXO41, FDPS, FDX1, FEZ1, FGF14, FGFR1OP2, FH, FIBP, FIS1, FKBP1B, FKBP2, FKBP4, FKBP8, FLOT1, FLRT2, FLYWCH2, FMN1, FMNL1, FN1, FNDC4, FRMD5, FRY, FSTL4, FTH1, FTL, FUCA2, FUNDC1, FUS, FXYD7, GABARAP, GABARAPL1, GABARAPL2, GABBR1, GABRA1, GABRG3, GAD1, GAD2, GADD45A, GADD45GIP1, GAMT, GAP43, GAPDH, GARIN5A, GATAD1, GCSH, GDE1, GDI2, GET1, GET3, GFAP, GGACT, GGCT, GHITM, GJA1, GLDN, GLOD4, GLRX, GLRX2, GLRX5, GNA11, GNAS, GNB2, GNG3, GOLGA3, GOLT1B, GOPC, GOT1, GPAA1, GPATCH4, GPC1, GPC6, GPHN, GPM6A, GPM6B, GPNMB, GPR22, GPR6, GPRASP1, GPRC5B, GPX1, GPX4, GRAMD2B, GREB1L, GRHPR, GRIK5, GRIN1, GRINA, GRK2, GRM5, GSDME, GSK3A, GSPT2, GSR, GSS, GSTA4, GSTO1, GSTP1, GTF2A2, GTF2F1, GTF2H3, GTF2H5, GTF3A, GTF3C1, GTF3C6, GUCY1A2, GUK1, GYG1, GYG2, H2AC25, H2AC6, H2AZ1, H2AZ2, H2BC5, H3-3B, H4C3, HACD3, HADHB, HAGH, HAX1, HDDC2, HDDC3, HDHD2, HEBP1, HEPN1, HERPUD1, HEXIM1, HEY1, HEY2, HGSNAT, HINT1, HINT2, HIPK1, HIPK4, HLA-C, HLA-DRA, HLA-DRB1, HLF, HMBS, HMG20A, HMGN1, HMGN3, HMGXB4, HMOX2, HNRNPA1, HNRNPC, HNRNPR, HNRNPU, HOOK2, HOPX, HP1BP3, HPCA, HPCAL1, HPCAL4, HRH3, HSBP1, HSD11B1, HSD17B10, HSD17B12, HSP90AA1, HSP90AB1, HSPA1A, HSPA1B, HSPA2, HSPA4, HSPA4L, HSPA5, HSPA8, HSPA9, HSPB1, HSPB3, HSPBP1, HSPD1, HSPH1, HTATSF1, HTR5A, HTRA1, HYCC2, ICA1, ID1, ID3, IDH2, IDH3B, IDH3G, IFI27L2, IFI6, IFIT1, IFIT2, IFIT3, IFT140, IFT22, IFT25, IFT27, IGBP1, IGFBP5, IGFBP6, IKZF2, IKZF5, ILF2, IMP3, IMP4, INA, INAFM1, ING4, INSYN2A, INTS11, IP6K1, IQSEC2, IRF2BP2, IRF3, IRS1, IRS2, ISCU, ISG15, ISOC2, ITGB1BP1, ITGB4, ITIH2, ITM2A, ITM2B, ITM2C, ITPKB, JADE2, JAGN1, JOSD2, JPH3, JPT1, JTB, JUN, KARS1, KATNBL1, KBTBD11, KCNC1, KCNG1, KCNIP1, KCNIP4, KCNJ12, KCNJ9, KCNK12, KCNK4, KCNQ3, KCNQ5, KCNS3, KCTD4, KCTD6, KEAP1, KGD4, KHDRBS2, KIF19, KIF3C, KIF5B, KIF9, KIFBP, KIFC2, KIFC3, KLC1, KLHL21, KLHL5, KMT2B, KNDC1, KRAS, KRT10, KRT17, LAGE3, LAMP1, LAMP5, LAMTOR1, LAMTOR2, LAMTOR5, LAPTM4A, LARP7, LCMT1, LDB3, LDHA, LDHB, LDLRAD3, LDOC1, LENG8, LEPR, LGALS1, LGALS3BP, LHX6, LIFR, LIN7B, LINGO1, LINGO2, LMF2, LMTK3, LPCAT3, LPIN2, LPP, LRFN1, LRMDA, LRP1B, LRP2, LRP3, LRPAP1, LRRC24, LRRC4, LRRC4B, LRRN1, LRRTM2, LRRTM4, LSAMP, LSM1, LSM10, LSM2, LSM3, LSM4, LSM8, LTAP1, LTBP3, LUC7L, LUC7L3, LY6E, LY6H, LYRM2, LYSMD2, MACROD2, MADCAM1, MAEA, MAGED2, MAGEE1, MAGEF1, MAGEH1, MAGOH, MALSU1, MAMDC2, MANBAL, MAP1A, MAP1B, MAP1LC3A, MAP1LC3B, MAP2K1, MAP2K2, MAP2K7, MAP3K12, MAP4K5, MAP7D1, MAP9, MAPK1, MAPK8IP3, MAPKBP1, MARCKS, MARCKSL1, MATN2, MAX, MCF2L2, MCFD2, MCMDC2, MCOLN1, MCRIP1, MDH1, MDH2, MDM4, MEA1, MEAF6, MECOM, MECR, MED10, MED29, MED31, MEF2C, MEPCE, MEPE, MERTK, MESD, MESP1, MEST, METTL21A, METTL26, MGAT3, MGST3, MICALL2, MICOS13, MID1IP1, MIEF1, MIEN1, MINPP1, MKKS, MLEC, MLF2, MLLT11, MLLT6, MLST8, MOAP1, MOB4, MOCS2, MORF4L2, MORN2, MPC1, MPC2, MPHOSPH10, MPLKIP, MRAS, MRFAP1, MRFAP1L1, MRPL14, MRPL15, MRPL18, MRPL2, MRPL20, MRPL21, MRPL22, MRPL23, MRPL24, MRPL27, MRPL32, MRPL34, MRPL35, MRPL36, MRPL39, MRPL4, MRPL40, MRPL43, MRPL46, MRPL47, MRPL51, MRPL52, MRPL54, MRPL55, MRPL57, MRPL58, MRPL9, MRPS11, MRPS12, MRPS16, MRPS18A, MRPS18B, MRPS18C, MRPS2, MRPS21, MRPS23, MRPS26, MRPS28, MRPS30, MRPS33, MRPS34, MRPS35, MRPS6, MRPS7, MRTFA, MRTO4, MSI2, MSRB1, MT1E, MT1G, MT1M, MT2A, MT3, MTCH1, MTDH, MTHFD1, MTIF2, MTLN, MTMR4, MTMR9, MTR, MTRES1, MTX1, MYDGF, MYG1, MYL12A, MYL12B, MYL6, MYL6B, MYO10, MYO15B, MYRFL, MZT2A, MZT2B, NAA20, NAA38, NABP2, NACA, NACA2, NACC1, NALCN, NALF1, NANS, NAP1L1, NAP1L2, NAP1L5, NAPB, NARS1, NASP, NAXE, NBEAL1, NBN, NCAM2, NCBP2AS2, NCOA7, NCS1, NDFIP1, NDN, NDRG4, NDST3, NDUFA1, NDUFA12, NDUFA2, NDUFA3, NDUFA5, NDUFA6, NDUFA8, NDUFAB1, NDUFAF3, NDUFAF4, NDUFAF8, NDUFB10, NDUFB11, NDUFB2, NDUFB3, NDUFB4, NDUFB5, NDUFB6, NDUFB7, NDUFB9, NDUFC1, NDUFS1, NDUFS3, NDUFS4, NDUFS5, NDUFS6, NDUFS7, NDUFS8, NDUFV1, NDUFV2, NDUFV3, NECAP1, NEDD4, NEDD9, NEFH, NEFL, NEFM, NEGR1, NELL1, NENF, NEURL2, NEUROD6, NFIC, NGLY1, NHP2, NHSL2, NICOL1, NIF3L1, NINJ1, NIPAL2, NIT1, NKAIN2, NKRF, NKTR, NKX6-2, NLGN1, NLGN3, NLRP1, NNAT, NOL7, NOP10, NOP16, NOP53, NOP56, NOPCHAP1, NOSIP, NPC1, NPC2, NPM1, NPM3, NPNT, NPPC, NR1D2, NR2F1, NR2F6, NRBF2, NRDC, NRG1, NRG3, NRGN, NRN1, NRP1, NRXN1, NRXN3, NSDHL, NSG1, NSG2, NSMCE1, NSMF, NTHL1, NTM, NTMT1, NUBP1, NUCLEOLIN, NUDC, NUDCD2, NUDT14, NUDT16, NUDT16L1, NUDT2, NUDT3, NUMA1, NUTF2, OAZ2, OCEL1, OCIAD1, OCIAD2, OGG1, OLFM1, OLIG1, OMG, OOEP, OPCML, OST4, OSTC, OTUB1, OXLD1, P4HA2, PA2G4, PABPC4, PAF1, PAFAH1B1, PAFAH1B3, PAK1, PALM, PARK7, PARL, PBDC1, PCBD1, PCBP1, PCBP2, PCBP4, PCDH10, PCDH9, PCMT1, PCP4, PCSK1N, PDAP1, PDCD5, PDE6B, PDE8A, PDGFRB, PDHA1, PDHB, PDIA3, PDK4, PDP1, PDZD11, PEA15, PEBP1, PEG10, PEPD, PET100, PEX11B, PEX5L, PFDN1, PFDN2, PFDN4, PFDN5, PFDN6, PFKM, PFN1, PGAM1, PGK1, PGM2L1, PGRMC1, PHAX, PHB1, PHB2, PHF2, PHF20L1, PHGDH, PHLDA1, PHLDB1, PI4KB, PIANP, PIAS4, PIDD1, PIERCE1, PIGC, PIGP, PIN1, PINK1, PIP4P1, PIP5K1C, PISD, PITHD1, PJA2, PKD2L2, PKM, PLAAT3, PLCB1, PLCB2, PLCE1, PLCL1, PLEC, PLEKHA7, PLEKHB2, PLEKHM2, PLLP, PLPP2, PLPPR2, PLXDC2, PLXNB1, PMM1, PNCK, PNMA1, PNMA2, PNMA8A, PNPLA8, PNRC1, PNRC2, POLE3, POLE4, POLR1F, POLR1G, POLR2C, POLR2E, POLR2I, POLR2J, POLR2K, POLR2L, POLR3H, POLR3K, POMP, POMT1, PON2, POP1, POP5, POP7, PPA1, PPDPF, PPEF1, PPFIA3, PPIA, PPIB, PPID, PPIH, PPIL1, PPIL4, PPM1E, PPM1G, PPM1K, PPM1L, PPP1CC, PPP1R11, PPP1R16B, PPP1R1A, PPP1R7, PPP2R2B, PPP2R5B, PRAF2, PRDX1, PRDX3, PRDX5, PRDX6, PRELID1, PREPL, PRKAG1, PRKAR1A, PRKG1, PRMT1, PRMT2, PRPF19, PRR13, PRR7, PRRC2A, PRRC2C, PRXL2A, PRXL2B, PSAP, PSD, PSMA4, PSMA5, PSMA7, PSMB1, PSMB2, PSMB3, PSMB4, PSMB5, PSMB6, PSMB7, PSMC1, PSMC3, PSMC4, PSMC5, PSMD3, PSMD7, PSMD8, PSME1, PSME3IP1, PSMG1, PSMG3, PTGDS, PTGES2, PTGES3, PTGR1, PTH2R, PTMA, PTMS, PTOV1, PTPRD, PTRH1, PTRHD1, PTS, PUF60, PUS3, PVALB, PWWP3B, PYURF, QDPR, QPCT, QRICH2, QRSL1, RAB11A, RAB14, RAB1A, RAB22A, RAB33A, RAB3A, RAB5A, RAB5IF, RAB6B, RABAC1, RABEPK, RABIF, RABL6, RAC1, RAC3, RACK1, RAD23A, RAD9A, RALBP1, RALGAPA2, RALYL, RAMP1, RAN, RANBP1, RANBP6, RAPH1, RASD2, RASGEF1B, RBFOX1, RBIS, RBM14-RBM4, RBM22, RBM42, RBM4B, RBP4, RCN1, RCN2, RDH11, RDH14, RDX, RECK, REEP3, REEP5, RELN, RETREG2, REX1BD, REXO2, RFK, RGS2, RGS4, RGS5, RGS7, RHBDL2, RHD, RHEB, RHEBL1, RHOBTB1, RHOBTB3, RIMS4, RITA1, RLBP1, RMND5B, RNF10, RNF167, RNF181, RNF213, RNF216, RNF5, RNF6, RNF7, RNH1, ROGDI, RORA, RPA2, RPA3, RPAIN, RPL10, RPL10A, RPL11, RPL12, RPL13, RPL13A, RPL14, RPL15, RPL18, RPL18A, RPL19, RPL21, RPL22L1, RPL23, RPL23A, RPL24, RPL26L1, RPL27, RPL27A, RPL28, RPL29, RPL3, RPL30, RPL31, RPL32, RPL34, RPL35, RPL35A, RPL36, RPL36AL, RPL37A, RPL38, RPL4, RPL41, RPL5, RPL6, RPL7, RPL7A, RPL7L1, RPL8, RPL9, RPLP0, RPLP1, RPLP2, RPP25, RPP25L, RPP38, RPRML, RPS11, RPS13, RPS14, RPS15, RPS16, RPS17, RPS18, RPS19BP1, RPS2, RPS20, RPS23, RPS24, RPS25, RPS26, RPS27A, RPS27L, RPS3, RPS3A, RPS4X, RPS5, RPS6, RPS6KA4, RPS7, RPS8, RPS9, RPSA, RPUSD3, RPUSD4, RRAGA, RRBP1, RSL1D1, RSL24D1, RSRC2, RTCB, RTF1, RTL8A, RTL8C, RTN1, RTN2, RTN4, RTP5, RTRAF, RUVBL2, RWDD1, RYBP, S100A1, S100A6, S100B, SAMD12, SAMD4B, SAP18, SARAF, SAYSD1, SBDS, SCAMP1, SCAND1, SCCPDH, SCG2, SCG3, SCG5, SCML4, SCN3B, SCNM1, SCO2, SCOC, SCRG1, SCRN1, SCRN2, SCUBE3, SDF2L1, SDHAF1, SDHAF3, SDHB, SEC11C, SEC14L5, SEC61A1, SEC61B, SEC61G, SEC62, SEL1L, SELENOK, SELENOM, SELENOS, SELENOT, SELENOW, SERBP1, SERF2, SERINC1, SERP2, SERPINF1, SERPINI1, SESN3, SF1, SF3B5, SF3B6, SFI1, SFMBT2, SFRP2, SFXN4, SGTB, SH3BGRL3, SH3GL1, SHC2, SHFL, SHISA4, SHISA5, SHLD2, SHOC1, SIN3B, SIPA1L1, SIVA1, SKIC8, SKP1, SLBP, SLC10A1, SLC14A1, SLC1A2, SLC25A11, SLC25A24, SLC25A3, SLC25A34, SLC25A4, SLC25A41, SLC25A44, SLC25A45, SLC25A5, SLC25A6, SLC26A3, SLC2A12, SLC35B1, SLC35B2, SLC35B4, SLC35D4, SLC37A3, SLC38A2, SLC39A10, SLC3A2, SLC5A11, SLC6A15, SLC71A2, SLIRP, SLITRK5, SMAD4, SMARCD2, SMDT1, SMG5, SMIM12, SMIM18, SMIM29, SMIM43, SMKR1, SMTN, SMURF2, SNAI3, SNAP25, SNAPC4, SNAPC5, SNCA, SNCB, SNCG, SNPH, SNRNP25, SNRPA1, SNRPB, SNRPB2, SNRPC, SNRPD1, SNRPD2, SNRPE, SNRPG, SNTG1, SNU13, SNUPN, SNX10, SNX3, SOD1, SOD2, SON, SOX10, SOX15, SOX6, SOX8, SPACA9, SPAG7, SPARCL1, SPATA22, SPATS2L, SPCS1, SPCS2, SPDYE2, SPDYE3, SPDYE5, SPEN, SPG11, SPG21, SPMIP6, SPRYD3, SPTB, SPTBN1, SQLE, SREK1IP1, SRGAP3, SRP14, SRP9, SRPRB, SRSF3, SRSF5, SRSF7, SRSF9, SS18L2, SSB, SSBP1, SSBP4, SSNA1, SSR2, SSR4, SST, SSTR1, SSTR2, SSU72, ST13, STAT1, STEAP1B, STIP1, STK11, STMN1, STMN2, STMN4, STX6, SUB1, SUCLG1, SUGT1, SUMF2, SUMO1, SUMO2, SUN2, SUOX, SUPT4H1, SURF2, SV2A, SVBP, SVEP1, SVOP, SYCP3, SYF2, SYNC, SYP, SYT1, SYT13, SYT17, SYT4, SYT5, SYTL4, TAC1, TAF11, TAF15, TAF7, TAF7L, TAF9B, TAGLN3, TALDO1, TAX1BP1, TBCA, TBCB, TBCC, TBCCD1, TBPL1, TCEA2, TCEAL1, TCEAL2, TCEAL3, TCEAL4, TCEAL5, TCEAL6, TCEAL7, TCEAL8, TCEAL9, TCERG1, TCF20, TCHP, TCIM, TCP1, TDRD9, TECR, TENM2, TERF1, TERF2IP, TESK2, TEX264, TFPT, TGFB1, TGFBR3L, TGOLN2, THRA, THTPA, THY1, TIMM10, TIMM13, TIMM17B, TIMM22, TIMM8B, TIMP2, TIMP3, TINF2, TKT, TM2D2, TM2D3, TM7SF3, TMA7, TMBIM6, TMCC2, TMED2, TMED9, TMEM11, TMEM126A, TMEM126B, TMEM132A, TMEM132E, TMEM145, TMEM147, TMEM14A, TMEM14C, TMEM160, TMEM175, TMEM179B, TMEM187, TMEM203, TMEM208, TMEM219, TMEM223, TMEM230, TMEM258, TMEM33, TMEM47, TMEM59, TMEM59L, TMEM60, TMEM70, TMEM9B, TMSB10, TMSB4X, TMT1A, TMTC4, TMX4, TNFRSF18, TNFRSF25, TNK2, TOGARAM2, TOM1L1, TOMM20, TOMM22, TOMM7, TOX4, TPD52L2, TPI1, TPM3, TPPP3, TPT1, TRAPPC1, TRAPPC13, TRAPPC3, TRAPPC4, TRIAP1, TRIR, TRMT10B, TRMT10C, TRMT112, TRNT1, TRPC3, TRUB2, TSBP1, TSC22D1, TSC22D4, TSFM, TSHZ2, TSLIG3A, TSPAN13, TSPAN7, TSR1, TSR2, TSTD2, TTC1, TTC33, TTC8, TTC9B, TTC9C, TTF1, TTLL7, TUBA1A, TUBA1B, TUBA4A, TUBB, TUBB2A, TUBB4A, TUBB4B, TUBB8, TUBG1, TUBGCP6, TUFM, TUSC1, TUSC2, TXN, TXN2, TXNDC17, TXNDC9, TXNL1, TXNL4A, TXNRD1, TYK2, UBA1, UBA52, UBAC2, UBB, UBC, UBE2B, UBE2N, UBE2Q2, UBE2QL1, UBE2T, UBE2V2, UBL5, UBL7, UBQLN2, UBXN1, UCHL1, UFC1, UNC50, UNKL, UQCC2, UQCC3, UQCC4, UQCC6, UQCR10, UQCR11, UQCRB, UQCRC1, UQCRC2, UQCRFS1, UQCRH, UQCRHL, UQCRQ, UROD, USE1, USF2, USHBP1, USP11, USP27X, USP46, USP5, UTP11, VAPA, VBP1, VCAN, VCP, VDAC1, VDAC2, VDAC3, VMA12, VMA22, VPS28, VPS29, VPS35, VSIG4, VSNL1, VTI1B, VWA1, VXN, WDR54, WDR82, WFDC1, WNT7A, WSB2, WSCD2, XBP1, XPO1, XPO5, XRCC6, XTBD1, YBX1, YIF1A, YIPF1, YIPF3, YJEFN3, YWHAB, YWHAE, YWHAG, YWHAH, YWHAQ, ZBED11, ZBTB22, ZBTB44, ZBTB7C, ZC3H15, ZC3H7B, ZC3HAV1, ZCRB1, ZDHHC11, ZDHHC18, ZDHHC8, ZER1, ZFAND2A, ZFAND5, ZFP36L1, ZFP37, ZFPM2, ZFYVE16, ZMAT1, ZMAT3, ZNF160, ZNF226, ZNF273, ZNF302, ZNF316, ZNF32, ZNF365, ZNF385A, ZNF428, ZNF44, ZNF565, ZNF593, ZNF622, ZNF654, ZNF699, ZNF706, ZNF708, ZNF766, ZNF770, ZNF771, ZNF790, ZNF91, ZNHIT1, ZNHIT2, ZNHIT3, ZSCAN18

Column: 41467_2023_43123_MOESM6_ESM.xlsx-Fig_3-Fig_3e
Caption: Source Data
Genes (21): CACNA1A, CACNA1D, EPHX2, GABRG3, GFAP, HLA-DRB1, HRH3, HSD11B1, HSPA8, ITGB4, LGALS1, MYO10, MYO15B, NDUFA1, NDUFA12, NDUFA8, NDUFB4, NDUFS3, NDUFS6, TNFRSF18, ZC3HAV1

Column: 41467_2023_43123_MOESM6_ESM.xlsx-Fig_3-Fig_3f
Caption: Source Data
Genes (10): APP, BACE1, LGALS1, NDUFA1, NDUFA12, NDUFA8, NDUFB4, NDUFS3, NDUFS6, SLC2A1

Column: 41467_2023_43123_MOESM6_ESM.xlsx-Fig_4-Fig_4a
Caption: Source Data
Genes (16): ANTXR1, BRD4, CKM, ENG, FN1, HSP90AA1, KRT8, MGST3, MMP15, MYH10, MYH6, MYH7, NDUFA3, NDUFB1, OXTR, YBX1

Column: 41467_2023_43123_MOESM6_ESM.xlsx-Fig_4-Fig_4f
Caption: Source Data
Genes (25): AGT, BDKRB1, C3, CKM, CXCL8, FOLR2, FTH1, GLUL, HP, HSPA1A, HSPA1B, HSPA5, KDR, KRT18, KRT19, KRT8, LDLR, LGALS1, LPL, MGLL, MGST1, MSLN, MYH7, NDUFV3, PECAM1

Column: 41467_2023_43123_MOESM6_ESM.xlsx-Fig_5-Fig_5a
Caption: Source Data
Genes (25): CD74, FN1, FOLR1, FTH1, FTL, HLA-DRA, HLA-DRB1, HLA-DRB5, HSP90B1, HSPA5, ICAM1, KRT10, KRT13, KRT4, LGALS1, MMP23B, MMP7, MT-ND2, MUC1, PARP14, PTDSS2, RAMP1, SLC34A2, XDH, YBX1

Column: 41467_2023_43123_MOESM6_ESM.xlsx-Fig_5-Fig_5e_i
Caption: Source Data
Genes (30): CACNA1D, CASP3, CHRNA7, CRHR2, EPHX3, EZH2, FUT4, GRIK1, HDAC2, HIF1A, IDH1, IL6R, ILF3, MMP3, MYO1B, MYO1D, NMBR, NOS2, P2RY6, PCYT1B, PIK3C2A, PROKR1, PTGFR, SLC29A3, SLC36A4, SLC6A1, SLC7A11, SSTR2, TNFRSF11B, YBX1

Column: 41467_2023_43123_MOESM6_ESM.xlsx-suppl_Fig_2-Supplementary_Fig_2
Caption: Source Data
Genes (915): AARS1, AARS2, ABCB1, ABCB4, ABCB5, ABCC1, ABCC11, ABCC12, ABCC2, ABCC3, ABCC4, ABCC5, ABCC6, ABCC8, ABCC9, ABCG2, ABL1, ACAT1, ACAT2, ACE, ACHE, ACP3, ADAM17, ADCYAP1R1, ADORA1, ADORA2A, ADORA2B, ADORA3, ADRA1A, ADRA1B, ADRA1D, ADRA2A, ADRA2B, ADRA2C, ADRB1, ADRB2, ADRB3, AFP, AGER, AGT, AGTR1, AGTR2, AHR, AKT1S1, ALAD, ALB, ALCAM, ALDH1A1, ALK, ALOX12, AMBP, AMHR2, ANPEP, ANTXR1, AOC3, APP, AQP4, AR, ATP1A1, ATP1A2, ATP1A3, ATP1A4, ATP1B1, ATP1B2, ATP5F1A, ATP5F1B, ATP5F1D, ATP6AP2, ATP7B, ATR, AVP, AVPR1A, AVPR1B, AVPR2, B3GAT1, BACE1, BAX, BCHE, BCL2, BDKRB1, BDKRB2, BIRC5, BRD2, BRD3, BRD4, BRDT, BSG, C1QBP, C3, CA1, CA2, CA4, CA9, CACNA1A, CACNA1B, CACNA1C, CACNA1D, CACNA1F, CACNA1S, CACNA2D1, CACNA2D2, CACNB1, CACNB2, CACNB3, CACNB4, CACNG8, CALCRL, CASK, CASP1, CASP10, CASP12, CASP2, CASP3, CASP4, CASP7, CASP8, CASP9, CCKAR, CCKBR, CCR1, CCR5, CCR8, CD14, CD163, CD163L1, CD200R1, CD27, CD274, CD33, CD36, CD38, CD4, CD40, CD44, CD5, CD68, CD74, CD8A, CD8B, CDH1, CEACAM1, CEACAM16, CEACAM21, CEACAM5, CEACAM6, CEP290, CGA, CGB3, CGB5, CHKA, CHKB, CHRM1, CHRM2, CHRM3, CHRM4, CHRM5, CHRNA1, CHRNA2, CHRNA3, CHRNA4, CHRNA5, CHRNA6, CHRNA7, CHRNA9, CHRNB1, CHRNB2, CHRNB3, CHRNB4, CHRND, CHRNE, CHRNG, CKM, CLDN4, CLN6, CNR1, CNR2, COMT, CPT1A, CPT1B, CPT1C, CPT2, CR2, CRH, CRHR1, CRHR2, CSF1R, CSNK1A1, CSPG4, CTSB, CTSC, CTSK, CTSL, CTSS, CUBN, CX3CR1, CXCL8, CXCR1, CXCR3, CXCR4, CYP11B1, CYP11B2, CYP19A1, CYP1B1, CYP24A1, CYP3A4, CYP4A11, CYSLTR1, CYSLTR2, DARS1, DARS2, DCAF6, DDC, DHDH, DLL4, DPP4, DRD1, DRD2, DRD3, DRD4, DRD5, EDA2R, EDNRA, EDNRB, EGFR, ELANE, ENG, ENPP1, ENPP2, EPCAM, EPHB4, EPHX1, EPHX2, EPHX3, EPOR, EPX, ERBB2, ERBB3, ESR1, ESR2, EZH2, F13A1, F2R, F3, F7, FA2H, FAAH, FARS2, FARSB, FAS, FASN, FGA, FGB, FGF1, FGF2, FGFR1, FGFR2, FGFR3, FGG, FLRT1, FLT1, FLT4, FN1, FOLH1, FOLR1, FOLR2, FPR1, FPR2, FSHR, FTH1, FTL, FUT4, GABARAP, GABBR1, GABBR2, GABRA1, GABRA2, GABRA3, GABRA4, GABRA5, GABRA6, GABRB1, GABRB2, GABRB3, GABRD, GABRG1, GABRG2, GABRG3, GABRP, GABRQ, GABRR1, GABRR2, GALR3, GALT, GARS1, GC, GCG, GCK, GFAP, GGT1, GHR, GHSR, GLB1, GLP1R, GLUL, GNRH1, GNRHR, GPC3, GPER1, GRIA1, GRIA2, GRIA3, GRIA4, GRIK1, GRIK2, GRIN1, GRIN2A, GRIN2B, GRIN2C, GRIN2D, GRIN3A, GRK3, GRM1, GRM2, GRM3, GRM4, GRM5, GRM6, GRM7, GRM8, GRPR, GSK3A, GSK3B, GSTA1, GSTA2, GSTA3, GSTA4, GSTA5, GSTK1, GSTM1, GSTM2, GSTM3, GSTM4, GSTM5, GSTO1, GSTO2, GSTP1, GSTT1, GSTT2, GSTZ1, GUCY2C, GUCY2D, GUSB, GYS1, GYS2, GZMB, H2AX, HARS1, HARS2, HBEGF, HCAR2, HCAR3, HCRTR1, HCRTR2, HDAC1, HDAC2, HDAC3, HDAC6, HDAC8, HIF1A, HK1, HK2, HLA-DRA, HLA-DRB1, HLA-DRB4, HLA-DRB5, HMGCR, HNRNPA2B1, HP, HPGDS, HRH1, HRH2, HRH3, HRH4, HSD11B1, HSP90AA1, HSP90AB1, HSP90B1, HSPA12A, HSPA14, HSPA1A, HSPA1B, HSPA1L, HSPA2, HSPA4, HSPA5, HSPA6, HSPA8, HSPA9, HTR1A, HTR1B, HTR1D, HTR1F, HTR2A, HTR2B, HTR2C, HTR3A, HTR3B, HTR3C, HTR3D, HTR3E, HTR4, HTR5A, HTR6, HTR7, ICAM1, IDH1, IDO1, IFNAR1, IFNAR2, IFNGR1, IGF1R, IGF2R, IL11RA, IL1R1, IL1R2, IL2RA, IL2RB, IL2RG, IL6R, INSR, IRAK4, ITGA1, ITGA2, ITGA2B, ITGA3, ITGA4, ITGA5, ITGA6, ITGA7, ITGA8, ITGA9, ITGAL, ITGAM, ITGAV, ITGAX, ITGB1, ITGB2, ITGB3, ITGB4, ITGB5, ITGB6, ITGB8, ITPR1, ITPR2, ITPR3, KARS1, KDR, KISS1R, KIT, KL, KLK2, KLK3, KRT1, KRT10, KRT12, KRT13, KRT14, KRT15, KRT16, KRT17, KRT18, KRT19, KRT2, KRT20, KRT25, KRT3, KRT32, KRT4, KRT5, KRT6A, KRT6B, KRT6C, KRT7, KRT71, KRT73, KRT74, KRT75, KRT76, KRT8, KRT81, KRT83, KRT85, KRT86, KRT9, L1CAM, LAT, LDLR, LGALS1, LGALS3, LMNA, LPL, LRP1, LRP2, LRRK2, LTB4R, LTBR, LTC4S, MAOA, MAOB, MAP2K1, MAP2K2, MAP3K5, MAPK1, MAPT, MBP, MC1R, MC2R, MC4R, MC5R, MCAM, MCHR1, MCHR2, MDM2, MET, MGLL, MGMT, MGST1, MME, MMP1, MMP10, MMP11, MMP12, MMP13, MMP14, MMP15, MMP19, MMP2, MMP20, MMP21, MMP24, MMP26, MMP3, MMP7, MMP8, MMP9, MPO, MRC1, MRC2, MS4A1, MSLN, MTNR1A, MTNR1B, MTOR, MUC1, MUC16, MUC19, MUC2, MUC4, MUC5B, MUC6, MUC7, MYH1, MYH10, MYH11, MYH13, MYH14, MYH2, MYH3, MYH6, MYH7, MYH7B, MYH8, MYH9, MYO10, MYO15A, MYO16, MYO18B, MYO1A, MYO1B, MYO1C, MYO1D, MYO1E, MYO1F, MYO1H, MYO3A, MYO5A, MYO5B, MYO5C, MYO6, MYO7A, MYO9A, MYO9B, NARS2, NCAM1, NDUFA1, NDUFA10, NDUFA11, NDUFA12, NDUFA13, NDUFA2, NDUFA3, NDUFA6, NDUFA8, NDUFA9, NDUFB10, NDUFB11, NDUFB3, NDUFB7, NDUFB8, NDUFB9, NDUFS1, NDUFS2, NDUFS3, NDUFS4, NDUFS5, NDUFS6, NDUFS7, NDUFS8, NDUFV1, NDUFV2, NDUFV3, NELL1, NGFR, NISCH, NLRP3, NMBR, NOD2, NOS1, NOS2, NOS3, NPR3, NPY, NPY1R, NPY2R, NPY5R, NR1H2, NR1H3, NR3C1, NR3C2, NRP1, NRP2, NT5E, NTRK1, NTRK2, NTRK3, NTSR1, NUCLEOLIN, OLR1, OPRD1, OPRK1, OPRL1, OPRM1, ORM1, OVGP1, OXT, OXTR, P2RX1, P2RX2, P2RX3, P2RX4, P2RX7, P2RY1, P2RY11, P2RY12, P2RY14, P2RY8, PARP1, PARP12, PARP2, PARP4, PARP8, PARS2, PCNA, PCYT1A, PCYT1B, PDCD1, PDE10A, PDE2A, PDE4A, PDE4B, PDE4D, PDE5A, PDGFRA, PDGFRB, PECAM1, PGF, PGP, PGR, PIK3C2B, PIK3C3, PIK3CA, PIK3CB, PIK3CD, PIK3CG, PIM1, PKM, PKN1, PLA2G4A, PLAT, PLAU, PLAUR, PLK1, PNOC, PPARA, PPARD, PPARG, PRDX1, PRKACA, PRKACB, PRKAR1A, PRKAR1B, PRKAR2B, PRKCA, PRKCB, PRKCD, PRKCE, PRKCG, PRKCH, PRKCI, PRKCQ, PRKCZ, PRKD1, PRKD2, PRKDC, PRLR, PRNP, PROKR1, PROM1, PSCA, PTAFR, PTCH1, PTDSS1, PTGDR2, PTGDS, PTGER1, PTGER2, PTGER3, PTGER4, PTGFR, PTGIR, PTGS1, PTGS2, PTK2, PTK7, PTPRC, RAMP1, RARA, REN, RICTOR, ROS1, RPSA, RPTOR, RRM2, RXRA, RXRB, RXRG, RYR1, RYR3, S1PR1, S1PR2, SARS2, SCARB1, SCN5A, SDC1, SELE, SELL, SELP, SERPINF2, SFTPA1, SFTPD, SHBG, SIGMAR1, SIRT1, SLC15A2, SLC16A1, SLC16A12, SLC16A2, SLC16A3, SLC16A6, SLC16A7, SLC16A8, SLC18A2, SLC18A3, SLC22A2, SLC22A5, SLC22A6, SLC22A8, SLC22A9, SLC28A1, SLC29A1, SLC29A3, SLC2A1, SLC2A2, SLC2A3, SLC2A4, SLC2A5, SLC31A1, SLC34A2, SLC36A2, SLC3A2, SLC43A3, SLC44A2, SLC44A4, SLC47A1, SLC5A2, SLC5A3, SLC5A5, SLC5A7, SLC6A1, SLC6A11, SLC6A12, SLC6A14, SLC6A2, SLC6A3, SLC6A4, SLC6A9, SLC7A10, SLC7A11, SLC7A5, SLCO1A2, SLCO1B1, SLCO1B3, SLCO1C1, SLCO2A1, SLCO2B1, SLCO3A1, SLCO5A1, SNCA, SPON2, SRD5A1, SRD5A2, SRD5A3, SSTR1, SSTR2, SSTR3, SSTR4, SSTR5, ST3GAL5, STS, SULT1E1, SV2A, TAAR1, TAB1, TACR1, TACR2, TACR3, TARS1, TAX1BP3, TBXA2R, TCN1, TCN2, TDO2, TERT, TF, TFRC, TGFA, TGFB1, TGFB2, TGFB3, TIPARP, TK1, TK2, TLR4, TLR5, TNC, TNF, TNFRSF10A, TNFRSF10B, TNFRSF10C, TNFRSF11A, TNFRSF11B, TNFRSF12A, TNFRSF13B, TNFRSF13C, TNFRSF14, TNFRSF18, TNFRSF19, TNFRSF1A, TNFRSF1B, TNFRSF21, TNFRSF4, TNFRSF8, TNFSF13B, TNR, TNXB, TOP1, TOP2A, TOP2B, TRAP1, TRH, TRPC5, TRPV1, TSHR, TSPAN8, TSPO, TTR, TUBB3, TYMP, TYMS, UCK2, UTS2R, VAMP2, VCAM1, VCP, VDR, VEGFA, VEGFB, VEGFC, VEGFD, VIPR1, VIPR2, VLDLR, WDR48, XDH, YBX1

Column: 41467_2023_43123_MOESM6_ESM.xlsx-suppl_Fig_3-Supplementary_Fig_3
Caption: Source Data
Genes (319): AAK1, ABCC3, ABCC8, ACAT2, ADORA1, ADRA1A, ADRA1B, ADRA1D, ADRA2A, ADRA2C, ADRB1, ADRB3, ALCAM, ALDH1A1, ALK, AQP4, AR, ASGR1, ASGR2, ATP1A1, ATP1A2, ATP1B1, ATP1B2, AVPR1A, BCL2, BIRC5, BRD3, BSG, C3, CA2, CACNA1F, CACNA1S, CACNB2, CACNB4, CALCRL, CASK, CASP1, CASP2, CASP3, CASP6, CASP9, CCKBR, CD22, CD274, CD36, CD40, CDH1, CEACAM21, CHRM1, CHRM3, CHRNA2, CHRNA6, CHRNB3, CHRNB4, CLDN4, CLEC14A, CNR1, CPNE4, CPT1A, CRH, CRHR1, CSF1R, CSNK1A1, CSPG4, CTSB, CTSS, CXCR4, CYP4F3, DCAF6, DEPTOR, DHDH, DPP4, DRD1, DRD2, DRD5, EDNRB, EGFR, ENPP1, ENPP2, EPCAM, EPHX1, EPHX2, EPHX4, ERBB3, EZH2, F2R, F3, FA2H, FAS, FASN, FGF1, FGF2, FGFBP3, FGFR2, FGFR3, FIBCD1, FLT1, FOLH1, FSHR, GABBR1, GABBR2, GABRA1, GABRA2, GABRA5, GABRA6, GABRB2, GABRD, GABRG1, GABRG2, GALT, GLUL, GPR139, GRIA4, GRIK1, GRIK2, GRIN1, GRIN2A, GRIN2C, GRIN3A, GRM8, GSAP, GSTA1, GSTA4, GSTZ1, HBEGF, HCRTR2, HDAC2, HDAC6, HIF1A, HMGCR, HNRNPA2B1, HRH1, HRH2, HRH3, HSPA4L, HTR1E, HTR1F, HTR2A, HTR2C, HTR3B, HTR4, HTR5A, HTR6, IDH1, IGF1R, IL6R, ILF3, ITGA10, ITGA7, ITGAM, ITGAV, ITGAX, ITGB5, ITGB6, ITPR2, KIT, KL, KRT19, KRT31, KRT5, KRT81, L1CAM, LGALS1, LPL, LRP2, LRRK2, LTBR, MAOA, MAOB, MAP2K1, MAP3K5, MAPK1, MAPT, MBP, MET, MGLL, MGMT, MGST1, MGST2, MGST3, MME, MMP11, MMP15, MMP16, MMP24, MMP28, MUC19, MYH11, MYH14, MYH15, MYH7B, MYO16, MYO18B, MYO5B, MYO5C, MYO7A, NARS2, NCAM1, NDUFB1, NDUFB5, NGFR, NLRP3, NOS1, NOS2, NPR3, NPY5R, NR3C1, NR3C2, NRP2, NT5E, NTRK2, NTSR1, NTSR2, OGFRL1, OLR1, OPRD1, OPRM1, OXTR, P2RX4, P2RX6, P2RX7, P2RY6, PARP10, PARP12, PARP16, PARP3, PARP6, PARP9, PCSK6, PDE2A, PDE4A, PDE4C, PDE4D, PDE7A, PDGFRA, PGP, PIK3C2B, PIK3C2G, PIK3CA, PIM1, PKM, PKN1, PLA2G4A, PLAT, PPARA, PPARD, PPARG, PRKAR1B, PRKAR2B, PRKCA, PRKCB, PRKCD, PRKCG, PRKCQ, PRNP, PROM1, PRR5L, PTGER3, PTGFR, PTK7, RAMP1, REN, ROS1, RRM2, RXRA, RYR1, SDC1, SIRT1, SLC15A2, SLC16A11, SLC16A6, SLC1A5, SLC22A9, SLC29A1, SLC2A5, SLC44A3, SLC44A5, SLC6A1, SLC6A2, SLC6A9, SLC7A10, SLC7A6, SLCO1A2, SLCO1C1, SLCO2B1, SLCO4A1, SLCO5A1, SNCA, SPON2, SRD5A1, SSTR3, SSTR5, STEAP1, TACR3, TDO2, TF, TFRC, TGFA, TLR4, TMEM97, TNC, TNFRSF11A, TNFRSF14, TNFRSF18, TNFRSF19, TNFRSF1A, TNFSF13B, TNKS, TOP1, TOP2A, TOP2B, TRH, TSPO, TYMS, VIPR1, VIPR2, VLDLR, YBX1, ZC3HAV1

Column: 41467_2023_43123_MOESM6_ESM.xlsx-suppl_Fig_3-Unnamed_2
Caption: Source Data
Genes (320): AAK1, ABCC3, ABCC8, ACAT2, ADORA1, ADRA1A, ADRA1B, ADRA1D, ADRA2A, ADRA2C, ADRB1, ADRB3, ALCAM, ALDH1A1, ALK, AQP4, AR, ASGR1, ASGR2, ATP1A1, ATP1A2, ATP1B1, ATP1B2, AVPR1A, BCL2, BIRC5, BRD3, BSG, C3, CA2, CACNA1F, CACNA1S, CACNB2, CACNB4, CALCRL, CASK, CASP1, CASP2, CASP3, CASP6, CASP9, CCKBR, CD22, CD274, CD36, CD40, CDH1, CEACAM21, CHRM1, CHRM3, CHRNA2, CHRNA6, CHRNB3, CHRNB4, CLDN4, CLEC14A, CNR1, CPNE4, CPT1A, CRH, CRHR1, CSF1R, CSNK1A1, CSPG4, CTSB, CTSS, CXCR4, CYP4F3, DCAF6, DEPTOR, DHDH, DPP4, DRD1, DRD2, DRD5, EDNRB, EGFR, ENPP1, ENPP2, EPCAM, EPHX1, EPHX2, EPHX4, ERBB3, EZH2, F2R, F3, FA2H, FAS, FASN, FGF1, FGF2, FGFBP3, FGFR2, FGFR3, FIBCD1, FLT1, FOLH1, FSHR, GABBR1, GABBR2, GABRA1, GABRA2, GABRA5, GABRA6, GABRB2, GABRD, GABRG1, GABRG2, GALT, GLUL, GPR139, GRIA4, GRIK1, GRIK2, GRIN1, GRIN2A, GRIN2C, GRIN3A, GRM8, GSAP, GSTA1, GSTA4, GSTZ1, HBEGF, HCRTR2, HDAC2, HDAC6, HIF1A, HMGCR, HNRNPA2B1, HRH1, HRH2, HRH3, HSPA4L, HTR1E, HTR1F, HTR2A, HTR2C, HTR3B, HTR4, HTR5A, HTR6, ID1, IDH1, IGF1R, IL6R, ILF3, ITGA10, ITGA7, ITGAM, ITGAV, ITGAX, ITGB5, ITGB6, ITPR2, KIT, KL, KRT19, KRT31, KRT5, KRT81, L1CAM, LGALS1, LPL, LRP2, LRRK2, LTBR, MAOA, MAOB, MAP2K1, MAP3K5, MAPK1, MAPT, MBP, MET, MGLL, MGMT, MGST1, MGST2, MGST3, MME, MMP11, MMP15, MMP16, MMP24, MMP28, MUC19, MYH11, MYH14, MYH15, MYH7B, MYO16, MYO18B, MYO5B, MYO5C, MYO7A, NARS2, NCAM1, NDUFB1, NDUFB5, NGFR, NLRP3, NOS1, NOS2, NPR3, NPY5R, NR3C1, NR3C2, NRP2, NT5E, NTRK2, NTSR1, NTSR2, OGFRL1, OLR1, OPRD1, OPRM1, OXTR, P2RX4, P2RX6, P2RX7, P2RY6, PARP10, PARP12, PARP16, PARP3, PARP6, PARP9, PCSK6, PDE2A, PDE4A, PDE4C, PDE4D, PDE7A, PDGFRA, PGP, PIK3C2B, PIK3C2G, PIK3CA, PIM1, PKM, PKN1, PLA2G4A, PLAT, PPARA, PPARD, PPARG, PRKAR1B, PRKAR2B, PRKCA, PRKCB, PRKCD, PRKCG, PRKCQ, PRNP, PROM1, PRR5L, PTGER3, PTGFR, PTK7, RAMP1, REN, ROS1, RRM2, RXRA, RYR1, SDC1, SIRT1, SLC15A2, SLC16A11, SLC16A6, SLC1A5, SLC22A9, SLC29A1, SLC2A5, SLC44A3, SLC44A5, SLC6A1, SLC6A2, SLC6A9, SLC7A10, SLC7A6, SLCO1A2, SLCO1C1, SLCO2B1, SLCO4A1, SLCO5A1, SNCA, SPON2, SRD5A1, SSTR3, SSTR5, STEAP1, TACR3, TDO2, TF, TFRC, TGFA, TLR4, TMEM97, TNC, TNFRSF11A, TNFRSF14, TNFRSF18, TNFRSF19, TNFRSF1A, TNFSF13B, TNKS, TOP1, TOP2A, TOP2B, TRH, TSPO, TYMS, VIPR1, VIPR2, VLDLR, YBX1, ZC3HAV1

Column: 41467_2023_43123_MOESM6_ESM.xlsx-suppl_Fig_3-Unnamed_11
Caption: Source Data
Genes (8): BAG6, C6orf47, CLIC1, GPANK1, MSH5, PPT2, PRB3, WHR1

Column: 41467_2023_43123_MOESM6_ESM.xlsx-suppl_Fig_4-Supplementary_Fig_4; 41467_2023_43123_MOESM6_ESM.xlsx-suppl_Fig_4-Unnamed_1
Caption: Source Data
Genes (89): ABCB1, ABCG2, ADRA2A, AGT, APLNR, AQP4, ATP1A2, ATP1B2, BIRC5, BSG, C3, CA2, CASP4, CD36, CD37, CD4, CSF1R, CTSB, CTSS, CX3CR1, CXCL8, DLL4, EGFR, EMCN, ENG, FGFR1, FLT1, FN1, FOLR2, FPR1, FTH1, FTL, GFAP, GGT5, GLUL, HK2, HPGDS, HRH1, HSP90AA1, HSP90B1, HSPA1A, HSPA1B, HSPA8, ICAM1, IFNGR1, IL6R, INSR, ITGA1, ITGA5, ITGB1, KDR, LDLR, MMP16, MRC1, NLRP3, NPY1R, OGFRL1, OLR1, P2RX7, P2RY12, P2RY13, PDE4D, PDGFRA, PECAM1, PIM1, PKM, PRKCH, PTAFR, PTGS2, RPSA, S1PR1, SELE, SLC16A1, SLC16A10, SLC2A1, SLC44A1, SLC6A11, SLC7A5, SLCO1A2, SLCO1C1, SLCO2A1, TFRC, TIE1, TLR4, TNC, TNFRSF10A, TNFRSF10D, TNFRSF1B, TNR
